Paper: PMC7587604
Source: Rummagene, which extracts columns of genes from supplementary tables. Genes are given as human symbols even where the study used another organism, and not in the table's order.

Column: molecules-25-04782.nxml--Sample_No_1
Caption: between each of the 19 samples with the reference fingerprint were all above 0.95 (**Table 1**)  Similarity values of tested samplesS12S13S14S15S16S17S18S19S20
Genes (7): RPS13, RPS16, RPS20, RPS18, RPS15, RPS19, RPS17
